Paper: PMC3257145
Source: Rummagene, which extracts columns of genes from supplementary tables. Genes are given as human symbols even where the study used another organism, and not in the table's order.

Column: ijms-12-09533.nxml--Model
Caption: Table 4 and Figure 1. The results are systematically presented in Tables 10 and **11**  Predicted activity as computed for the non-Gaussian molecules of Table 4 with the models of Table 6 founded along the minimum paths of Table 9; for each predicted model, its correlation with the observed activity is indicated at the bottom of the tableMoleculeNG1NG2NG3NG4NG5NG6NG7NG8NG9R-Pearson
Genes (6): CSPG4, DXO, EGFL8, FKBPL, GPSM3, PRRT1
